Paper: PMC11144888
Source: Rummagene, which extracts columns of genes from supplementary tables. Genes are given as human symbols even where the study used another organism, and not in the table's order.

Column: fphar-15-1397116.nxml-TABLE_1-Symbol
Genes (37): IL1A PPP1R15A CPA4 DUSP1 MMP3 DPP4 FGF21 IER3 CXCL3 PSG1 MAGEC2 TMEM191C H1-3 CXCL2 MPZ ATF3 DDIT3 GLIPR1 SPOCD1 EREG C11orf96 SCN4A CLDN1 GDF15 CCL20 IL6 H1-4 PNPLA1 ARHGAP9 PHLDA1 IL1B INHBE CXCL8 DHRS9 CYP1A1 PSG4 AREG
